Paper: PMC10924099
Gene lists read by software from the paper's tables and supplementary files (Rummagene). Names were converted to human gene symbols, whatever the organism studied; row order is not kept.

Column: 42003_2024_5957_MOESM1_ESM.pdf-1-ENSG00000008735; 42003_2024_5957_MOESM1_ESM.pdf-1-MAPK8IP2
Genes (42): MCAM, RORA, KCNH2, LAMP3, PHF21B, FYN, NGFR, NFATC2, CNGB1, SEPTIN3, SYNGR1, DAPP1, CD209, POU2F2, IFI35, PDGFRL, OLFM2, IL11, ATP1A3, DOK5, RIMBP2, TIMP3, CXCL2, OAS1, MYL9, SLC15A1, IGDCC4, ETV7, PTPRS, GLCCI1, SAMHD1, NR1H4, MYH14, IL4I1, PPP2R2C, ASB2, CACNA1S, PANX2, LTBP1, EEF1A2, ACHE, NTN1

Column: 42003_2024_5957_MOESM1_ESM.pdf-2-ENSG00000106785; 42003_2024_5957_MOESM1_ESM.pdf-2-TRIM14
Genes (46): NR4A1, CCL20, EPSTI1, OAS2, PLAAT2, CD69, TNFSF18, LRRC4B, CSF3, RGS22, IFIH1, IGFBP2, OAS3, GFPT2, C3, KIRREL2, ADGRB2, RND2, NID1, SLC15A3, CXCL6, IFIT3, SEPTIN4, VNN2, NR4A3, IL1B, IFI6, UNC5B, CMPK2, TNFAIP6, PI3, RSAD2, XAF1, VNN1, PIWIL1, PPP4R4, VTCN1, EMILIN2, DHX58, ABCG2, PROX1, ALOX5AP, NALF2, CXCR4, DLX4, ATRNL1

Column: 42003_2024_5957_MOESM1_ESM.pdf-3-ENSG00000134339; 42003_2024_5957_MOESM1_ESM.pdf-3-SAA2
Genes (45): GBP4, HERC6, MMP13, RAB39B, NEURL3, IRF8, IL1RN, RASGEF1B, KCNN3, IFI44, SLC30A2, CYP1A1, B3GNT7, SAA4, GBP5, OASL, PIGR, ICOSLG, IL19, COL2A1, TMEM108, IL6, MARVELD3, PIK3AP1, MX1, RBP7, BICDL1, HERC5, RTP4, CLTRN, DDX60, TFF2, RASGRP3, FCAMR, HCN4, IFI44L, GCOM1, BCL2A1, LCN2, C1R, TRIM29, SYPL2, FOXF2, ENTREP1, NPHS1

Column: 42003_2024_5957_MOESM1_ESM.pdf-4-ENSG00000163734; 42003_2024_5957_MOESM1_ESM.pdf-4-CXCL3
Genes (45): DIRAS1, GCNT4, CLEC4E, KCND3, ZC3H12A, C1QTNF1, TMEM151A, TRIML2, IFI27, ISG20, MYRIP, CXCL10, PHOSPHO1, SAA1, IGF2, FOXQ1, SERPINA6, NRIP3, MARCHF3, KLHL30, NCKAP5, CXCL8, ANO5, KCNK9, CSF2, DEFB4A, PRRX2, MC5R, BATF2, MMP10, HAP1, RIMKLA, CXCL1, SIX2, BRSK2, LARGE2, LGALS9, APBB1, RBPMS2, CHST2, CXCL11, HSPA6, COXFA4L3, TP53I11, RASGRP1

Column: 42003_2024_5957_MOESM1_ESM.pdf-5-ENSG00000182326; 42003_2024_5957_MOESM1_ESM.pdf-5-C1S
Genes (30): EPHB3, MUC5AC, SAA2-SAA4, MAFA, TMPRSS2, SAMD9, ISG15, NCCRP1, IFITM1, HSH2D, RNF223, USP18, PTP4A3, CCK, CFB, HLA-F, MVB12B, OSBP2, FAM169A, IRF7, FAM131C, CES1, GABRQ, MX2, EXOC3L4, ASPNAT, TUBA8, SCAMP5, MMP1, IFIT1
